Paper: PMC4080267
Source: Rummagene, which extracts columns of genes from supplementary tables. Genes are given as human symbols even where the study used another organism, and not in the table's order.

Column: 1752-0509-8-S1-S4-S3.xlsx-Sheet1-ALK
Caption: are biologically related to cancers, the genes containing the SNPs were annotated using Gendoo [1**3**]  Additional file 3Association of cancer related diseases with genes based on the Gendoo server. List of cancer-related diseases associated with the genes indicated in bold letters in Additional file 2 based on the Gendoo server [13,14]. Associations with "Esophageal Neoplasms" and "Carcinoma, Squamous Cell" are highlighted  Click here for file
Genes (84): ANO1 ASB3 AVPR1A B3GNT5 BCL6 BPIFA1 BRF1 C1GALT1 CA10 CAMK1D CBLB CCND1 CCNL1 CD36 CD96 CKAP4 CLYBL CRABP1 DYNC1I1 EDN2 EGLN3 EXT1 F2RL3 FADD FGF12 FGF19 FGF3 FH GRHL2 GZMB HEBP1 HEY1 ICA1 IGF2BP2 IL1RAP IREB2 KAT6B KCNN3 KLHL6 KRT75 LPP MAFB MCF2L2 MECOM MYEOV NECTIN3 NOP58 NRXN1 NUAK1 NXPH1 PACS1 PDK4 PIGO PIWIL1 PKP4 PLA2G4A PPFIA1 PTPRT RAP2B RAPGEF5 RICTOR RND3 RPL14 RPTOR SAMD12 SEMA3C SEMA3E SENP2 SMAD3 STAT4 STMN2 STXBP6 TGFB2 TOMM7 TRA2B UPB1 ZBED2 ZBTB20 ZFAND5 ZFPM2 ZMIZ1 ZNF107 ZNF138 ZNF639

Column: 1752-0509-8-S1-S4-S3.xlsx-Sheet1-Unnamed_1
Genes (7): ANO1 IGF2BP2 KRT75 RICTOR TEX47 ZMIZ1 ZNF107
